Gene lists read by software from the paper's tables and supplementary files (Rummagene). Names were converted to human gene symbols, whatever the organism studied; row order is not kept.

Genes (6): POSTN, CDH2, CALD1, COL1A1, GAPDH, ACTA2
Column: Table_1.xlsx-Table_S1-Table_S1_Primer_used_to_amplify_the_human_transcripts_during_RT-qPCR

Genes (50): TGFBI, ADAM12, CALD1, P4HA3, COL11A1, COL4A1, COL5A1, PTGS2, WNT5A, FBN1, NGF, THBS2, TGFB2, MMP10, ITGB3, FN1, THBS1, CDH2, TGFBR1, IL6, FGF2, COL4A2, ESR1, PTHLH, SMAD7, EDN1, MYH11, VEGFA, ACTA2, AGTR1, VCAN, ITGA11, COL3A1, PDGFA, SNAI1, SPARC, ELN, COL1A1, COL7A1, IL11, PLOD2, SERPINE1, NOX4, CCN2, POSTN, COL10A1, ITGA1, IGFBP3, TIMP3, CTHRC1
Column: Table_1.xlsx-Table_S4-Unnamed_1

Genes (30): RAD51AP1, NEMF, COG6, HELLS, CALD1, IFT80, NIPBL, PHIP, MPHOSPH10, ROCK1, ECT2, CEP290, CEBPZ, MET, ASCC3, HSPA4L, POSTN, UTP20, HBS1L, MRPL1, KIF11, CWC22, FGF7, ARID4A, PCM1, RSF1, CDH2, MMP7, TOP2A, AKAP9
Column: Table_1.xlsx-Table_S5-Unnamed_1

Paper: PMC10869495
